Paper: PMC3521228
Gene lists read by software from the paper's tables and supplementary files (Rummagene). Names were converted to human gene symbols, whatever the organism studied; row order is not kept.

Column: 1471-2164-13-S7-S14-S9.xlsx-from_all_microarray_data_sets-SE_genes
Caption: taken as the SE genes and the FL genes respectively (presented as Additional File **9**)  Additional file 9Table S2: retrieved SE genes and FL genes and their FL Scores. This table lists the SE genes and FL genes obtained from 149 microarray data sets and from 69 microarray data sets based on normal tissues respectively  Click here for file
Genes (1035): AAMP AAR2 ABCF1 ACAT1 ACBD3 ACLY ACP1 ACTB ACTG1 ACTR1B ACTR2 ACTR3 ADAR ADD1 ADIPOR1 ADIPOR2 ADNP ADPGK ADSL AFTPH AHCY AHCYL1 AHSA1 AIMP1 AIMP2 AIP AKR1A1 ALDH9A1 ALDOA ALG5 ALKBH1 AMZ2 ANP32B ANXA11 ANXA2 ANXA5 ANXA7 AP2M1 AP2S1 AP3B1 AP3D1 AP3S1 AP3S2 APH1A API5 APLP2 ARCN1 ARF3 ARF4 ARF6 ARFIP2 ARGLU1 ARL5A ARL6IP5 ARL8B ARPC1A ARPC1B ARPC2 ARPC5L ASNSD1 ASXL2 ATF4 ATP1A1 ATP5F1B ATP5F1C ATP5F1E ATP5IF1 ATP5MC3 ATP5ME ATP5MF ATP5MG ATP5MJ ATP5PF ATP5PO ATP6AP1 ATP6AP2 ATP6V0C ATP6V0E1 ATP6V1F ATRAID AUP1 B2M BABAM2 BAG5 BAG6 BCAP31 BCAS2 BCLAF1 BECN1 BEX3 BFAR BIRC2 BLCAP BLOC1S1 BLTP2 BTBD1 BTF3 BUB3 BUD23 BUD31 BZW1 BZW2 C11orf58 C19orf53 C5orf15 CAB39 CALM1 CALU CAMLG CAND1 CAP1 CAPNS1 CAPRIN1 CAPZA1 CAPZB CASC3 CAST CBFB CBX1 CCDC90B CCNH CCT2 CCT3 CCT4 CCT6A CCT7 CCT8 CD164 CD59 CD63 CD81 CD99 CDC123 CDC5L CDIPT CDK2AP1 CDK4 CDK5RAP1 CDK5RAP3 CFAP20 CFAP298 CFL1 CGGBP1 CHCHD2 CHCHD3 CHD4 CHERP CHMP2A CHMP5 CHTOP CIAO2B CIB1 CISD1 CLINT1 CLPP CLSTN1 CLTA CLTC CMC2 CMPK1 CMTM6 CNBP CNIH1 CNIH4 CNOT7 CNPY2 COA3 COA4 COASY COG2 COMMD3 COPB1 COPB2 COPS2 COPS3 COPS4 COPS5 COPS6 COPZ1 COX17 COX4I1 COX5A COX5B COX6A1 COX6B1 COX6C COX7A2 COX7A2L COX7B COX7C COX8A COXFA4 CPNE3 CPSF3 CRLF3 CSDE1 CSE1L CSNK1A1 CSTB CTBP2 CTCF CTDNEP1 CTDSP2 CTNNA1 CTNNB1 CTR9 CTSB CUEDC2 CYB5R3 CYC1 CYRIB DAD1 DAG1 DAZAP2 DBI DBT DCAF6 DCTD DCTN2 DCTN3 DCTN6 DDRGK1 DDX1 DDX24 DDX27 DDX3X DDX42 DDX46 DDX47 DDX5 DECR1 DEK DERL1 DERL2 DHX15 DHX16 DHX32 DHX40 DIABLO DIMT1 DKC1 DNAAF5 DNAJA1 DNAJA3 DNAJC8 DNTTIP2 DPH5 DPM1 DPP8 DRG1 DROSHA DSTN DUSP11 DYNLL1 DYNLRB1 DYNLT1 EAPP ECD ECHS1 EEF1A1 EEF1B2 EEF1D EEF1G EEF2 EFCAB14 EIF1B EIF2AK1 EIF2B1 EIF2B2 EIF2S1 EIF3A EIF3B EIF3D EIF3F EIF3H EIF3L EIF3M EIF4A1 EIF4A2 EIF4A3 EIF4B EIF4G2 EIF4H ELOB ELOC ELP1 EMC3 EMC6 EMC7 EMC8 ENO1 ENOPH1 ENY2 EPRS1 EPS15 ERH ERP29 ETF1 ETFA FAF1 FAM162A FAM32A FAU FBXL12 FBXO34 FBXO7 FDPS FH FIBP FIS1 FKBP1A FKBP3 FOXJ3 FRG1 FTH1 FTSJ1 FXR1 GABARAP GATD3 GDI1 GDI2 GGNBP2 GGPS1 GID8 GLB1 GLO1 GLRX2 GMFB GMPR2 GNAS GNB1 GNG10 GNG5 GNPAT GOLGA7 GOLPH3 GORASP2 GOT2 GPBP1L1 GPX4 GRHPR GSPT1 GSS GSTK1 GSTO1 GTF2A2 GTF2E2 GTF3A GTF3C2 GUSB H2AZ1 H2AZ2 HADHB HARS1 HAT1 HAX1 HDAC1 HDAC2 HDGF HDLBP HEBP2 HEXB HIF1A HIGD1A HINT1 HLA-E HMGB1 HMGN4 HNRNPA1 HNRNPA2B1 HNRNPAB HNRNPC HNRNPDL HNRNPH1 HNRNPH3 HNRNPU HPRT1 HSBP1 HSD17B10 HSD17B12 HSD17B4 HSP90B1 HSPD1 HSPE1 HUWE1 HYPK IARS1 IARS2 IDH3B IDH3G IFNGR2 IFT52 IGBP1 ILF2 IMMT IMPDH2 INTS11 INTS14 IPO5 IPO9 IQGAP1 IRAK1 ITFG1 ITGAE ITM2B JTB KARS1 KAT6A KCMF1 KDELR2 KHDRBS1 KHSRP KLHDC2 KRT10 KTN1 LAMP1 LAMTOR3 LAMTOR5 LAPTM4A LASP1 LDHA LDHB LGTN LMAN2 LMBRD1 LRPAP1 LSM1 LSM3 LSM4 LUC7L2 LUC7L3 LYPLA2 M6PR MACROH2A1 MAEA MAML1 MAPK14 MAPK6 MAPRE1 MAT2B MATR3 MBD1 MBNL1 MBTPS1 MCTS1 MCUR1 MDH1 MEA1 MEAF6 MEMO1 METTL9 MFAP1 MFF MFN2 MFSD1 MGST3 MKRN1 MKRN2 MLEC MLH1 MLX MMADHC MOB4 MORF4L1 MORF4L2 MPC2 MRPL15 MRPL16 MRPL18 MRPL22 MRPL24 MRPL33 MRPL40 MRPL49 MRPS10 MRPS16 MRPS22 MRPS33 MRPS35 MRPS7 MSH6 MT-CO1 MT-ND2 MTCH2 MTIF2 MTX2 MUS81 NAA50 NACA NAE1 NANS NAP1L1 NAP1L4 NARS1 NDFIP1 NDUFA1 NDUFA13 NDUFA3 NDUFA5 NDUFA6 NDUFA8 NDUFAB1 NDUFB1 NDUFB11 NDUFB2 NDUFB3 NDUFB5 NDUFB6 NDUFB8 NDUFC1 NDUFC2 NDUFS1 NDUFS2 NDUFS3 NDUFS6 NDUFS8 NDUFV2 NECAP2 NEDD8 NELFCD NENF NFE2L1 NFE2L2 NFU1 NGLY1 NGRN NIPSNAP1 NIT2 NOL7 NOL9 NONO NOP10 NOP53 NPC2 NPLOC4 NPTN NSA2 NSF NSFL1C NSMAF NUCKS1 NUCLEOLIN NUDC NUDCD3 NUDT21 NUP107 NUP133 NUP153 NUP37 NUP54 OAT OAZ2 OLA1 ORMDL2 OS9 OSBPL9 OXSR1 PABPC3 PABPC4 PACSIN2 PANK2 PARK7 PARL PARP2 PARP4 PARP6 PCBP2 PCID2 PCMT1 PCNA PCNP PDCD6 PDCD6IP PDHA1 PDHX PDIA6 PEBP1 PEF1 PFDN1 PFDN2 PFDN5 PFN1 PFN2 PGAM1 PGK1 PGRMC1 PHB2 PIGC PIGG PIGT PIH1D1 PIK3C3 PLRG1 PMPCB PNPO POLB POLDIP2 POLR1D POLR2B POLR2E POLR2G POLR2K POMP POP4 POP5 PPA1 PPA2 PPHLN1 PPIA PPID PPM1A PPP1CA PPP1CB PPP1CC PPP1R11 PPP1R8 PPP2CB PPP2R2A PPP2R5D PPP2R5E PPP3CB PPP4R1 PPP6C PPT1 PRCP PRDX3 PRDX4 PRDX6 PRKAG1 PRKAR1A PRPF31 PRPF38A PRPF40A PRPF8 PRPSAP1 PRR13 PSAP PSMA1 PSMA2 PSMA3 PSMA4 PSMA5 PSMA7 PSMB1 PSMB2 PSMB3 PSMB4 PSMB7 PSMC1 PSMC2 PSMC4 PSMC6 PSMD1 PSMD10 PSMD14 PSMD2 PSMD4 PSMD6 PSMD7 PSMD8 PSMD9 PSME1 PSME2 PSMF1 PSMG2 PTBP1 PTCD3 PTDSS1 PTMA PTTG1IP PUM1 PWP1 R3HDM1 RAB13 RAB1B RAB21 RAB5IF RACK1 RAD21 RAD23A RAD23B RAE1 RAF1 RALBP1 RAP1A RARS1 RBBP7 RBM22 RBM23 RBM39 RBM4 RBM5 RBX1 RCN2 REPIN1 RER1 REXO2 RHEB RING1 RMDN3 RNASEH1 RNF10 RNF34 RNF7 RNH1 RNPEP RPF1 RPL10 RPL10A RPL11 RPL12 RPL13A RPL15 RPL17 RPL18 RPL19 RPL22 RPL23 RPL23A RPL24 RPL26L1 RPL27 RPL27A RPL28 RPL3 RPL31 RPL32 RPL34 RPL35 RPL36 RPL36A RPL36AL RPL37A RPL38 RPL4 RPL41 RPL5 RPL6 RPL7 RPL7A RPL8 RPL9 RPLP0 RPLP1 RPLP2 RPN1 RPP30 RPS10 RPS11 RPS13 RPS15 RPS15A RPS16 RPS17 RPS19 RPS2 RPS20 RPS21 RPS23 RPS27 RPS27L RPS29 RPS3A RPS4X RPS5 RPS6 RPS8 RPS9 RRAGA RSL24D1 RSRC2 RTCA RTCB RTF2 RTRAF RUFY1 RUSC1 RUVBL2 RWDD1 RYK S100A10 SAE1 SAMM50 SAP30BP SARAF SCAF8 SCAMP2 SCAMP3 SCNM1 SCP2 SDCBP SDF2 SDF4 SDHA SDHB SDHC SDHD SEC11A SEC13 SEC23B SEC24C SEC31A SEC61A1 SEC61B SEC61G SEC63 SEPHS2 SERBP1 SERF2 SERP1 SET SF1 SF3B1 SF3B2 SF3B3 SF3B5 SFPQ SHOC2 SKP1 SLBP SLC25A3 SLC25A5 SLC30A9 SLC35B1 SLC4A1AP SLIRP SMAP1 SMARCA5 SMARCE1 SMG8 SMIM7 SMS SND1 SNF8 SNRPB2 SNRPC SNRPD2 SNRPD3 SNRPE SNRPG SNU13 SNW1 SNX1 SNX17 SNX5 SNX6 SOD1 SON SPAG7 SPCS1 SPEN SPG21 SPOP SRP14 SRP19 SRP54 SRP72 SRPK1 SRPRA SRPRB SRRM1 SRRT SRSF11 SRSF2 SRSF4 SRSF5 SRSF9 SS18L2 SSBP1 SSR1 SSR2 SSR4 SSRP1 ST13 STAMBP STARD7 STAU1 STRAP STUB1 SUB1 SUCLG1 SUGT1 SUPT16H SUPT4H1 SUPT5H SURF1 SYF2 SYPL1 TAF10 TAF6 TAF7 TAF9 TARDBP TARS1 TATDN2 TAX1BP1 TBC1D9B TBCA TBCB TDP2 TERF2IP TFG THOC1 THOC7 TIAL1 TIMM8B TM9SF2 TM9SF3 TMBIM4 TMBIM6 TMED10 TMED9 TMEM147 TMEM14B TMEM248 TMEM258 TMEM50A TMEM59 TMEM70 TMEM9B TMSB10 TMX2 TNPO1 TNPO3 TOMM20 TOMM70 TOP2B TOR1A TPI1 TPR TRA2B TRAP1 TRAPPC3 TRAPPC4 TRAPPC8 TRIAP1 TRIOBP TRIP12 TRIP4 TRMT112 TSEN34 TSG101 TSN TTC1 TTC19 TTC3 TUBA1B TUFM TWF1 TXNDC15 TXNDC5 TXNDC9 TXNL1 TXNL4A U2AF1 UBA1 UBA2 UBE2A UBE2D2 UBE2D3 UBE2N UBE2Q1 UBE2Z UBE4A UBE4B UBL5 UBP1 UBXN1 UCHL3 UFC1 UGP2 UNC50 UQCR10 UQCR11 UQCRB UQCRC1 UQCRC2 UQCRH UQCRQ USO1 USP1 USP14 USP16 USP39 USP4 USP7 USP8 USP9X UTP18 UTP6 UXT VAMP7 VAPB VBP1 VKORC1 VOPP1 VPS16 VPS26A VPS28 VPS35 VPS4A VPS72 WAC WASHC5 WBP11 WDR1 WDR12 WDR26 WDR83OS WIPI2 WSB2 WTAP XKR8 XRCC6 YIF1A YME1L1 YTHDF2 YWHAB YWHAQ YWHAZ YY1 YY1AP1 ZC3H11A ZC3H14 ZC3H15 ZC3H7A ZDHHC6 ZDHHC7 ZFR ZMPSTE24 ZNF207 ZNF212 ZNF410 ZNF706 ZNHIT1

Column: 1471-2164-13-S7-S14-S9.xlsx-from_all_microarray_data_sets-FL_genes
Genes (901): AAMDC ABCA13 ABCA8 ABCB11 ABCC12 ABCC9 ABCD2 ABCG5 ABHD11 ABI3BP ABRA ACADL ACE2 ACER1 ACHE ACOX1 ACOXL ACSM3 ADAM2 ADAM22 ADAMTS19 ADAMTSL1 ADCY10 ADGB ADGRB3 ADGRF1 ADGRG3 ADGRG4 ADGRG6 ADGRG7 ADH1C ADRB1 AFF3 AFM AGBL3 AGTR2 AICDA AKAP5 AKAP9 AKR1D1 ALDH8A1 ALKAL2 ALOX15 ANGPT1 ANGPT2 ANGPTL3 ANKFN1 ANKLE1 ANKRD40CL ANKRD7 ANKS1B ANO1 APOF ARG1 ARHGAP28 ARHGAP6 ARL11 ARL14 ARMC9 ARMCX4 ARPP21 ASB11 ASB4 ASIP ASMT ASPA ASPH ATG9B ATP1A2 ATP1B4 ATP6V1C2 ATP8A2 AVPR1A AVPR2 AXDND1 B3GALT1 BAIAP2L2 BANK1 BBOX1 BCHE BCL2L11 BCL2L14 BEND2 BEST4 BLK BNIPL BPY2 BRDT BRS3 BTBD16 BTN1A1 C11orf65 C17orf78 C2CD2L C2orf15 C4orf36 C7 CA10 CA3 CABCOCO1 CACNA1G CACNA2D3 CADPS CALCR CALHM4 CALML6 CALR3 CAPN10 CAPN13 CAPN6 CASS4 CATSPERT CBLB CC2D1A CCAR2 CCDC102B CCDC122 CCDC141 CCDC171 CCDC198 CCDC89 CCL2 CCL20 CCL7 CCNJ CCR3 CCR6 CD1D CD200R1 CD22 CD7 CDA CDH19 CDH6 CDH7 CDH9 CDKN2B CDY1 CEL CELA2A CENPF CEP135 CES5A CETP CFAP161 CFAP43 CFAP68 CFHR4 CGA CHD3 CHD7 CHIT1 CHL1 CHRM2 CILK1 CLCA4 CLEC4A CLEC4C CLEC5A CLSTN2 CNBD1 CNGB1 CNOT6L CNTN5 CNTN6 CNTNAP4 COL6A5 COMP CORIN CPA1 CPA6 CPB1 CPB2 CPM CR1 CR2 CRCT1 CREG2 CRHBP CRISP3 CRTAM CRYBA1 CRYBA2 CSHL1 CSN1S1 CSN3 CSPG4 CSRNP3 CST1 CTAG2 CTCFL CTRB1 CUL3 CXCL13 CXCL14 CXCL3 CXCL5 CXCL6 CXCR2 CXorf58 CYP1A1 CYP24A1 CYP2C8 CYP39A1 CYP3A43 CYP3A5 CYP4F11 CYP4F3 CYP7A1 DACH1 DAZL DCAF4L2 DCAKD DCC DDX3X DDX43 DEFB119 DEFB125 DEPDC4 DGKB DHX34 DIAPH3 DIP2B DIRAS2 DKK2 DLG2 DLX2 DMP1 DMRT1 DNAJB5 DNAJB7 DNASE2B DPPA4 DRC2 DRD3 DSC1 DSG1 DUOX2 DUSP21 DYDC1 EBF2 EDDM3A EDDM3B EDN3 EDNRB EFCAB13 EFHC2 EGF EGR4 EHF EIF1AY ELAVL2 ELF5 EMCN ENPEP ENTHD1 EPB41L4A EPHA3 EPHA7 EPO EPYC EREG ERICH5 ESM1 ETNPPL EVI5 EXD1 EXOSC1 F13B F2RL2 FABP1 FAM135A FAM227B FAM9B FBXL8 FBXO4 FCAR FCN2 FEZF2 FGA FGF1 FGF10 FGF18 FGF20 FGF8 FHL5 FMO3 FMR1NB FOLH1 FOXB1 FOXE1 FOXG1 FRZB FSIP1 FZD10 GABRA3 GABRA5 GABRA6 GABRB1 GABRG1 GAD1 GAGE1 GALR1 GAP43 GAPT GC GCG GCM2 GCSAML GDF10 GFAP GFI1B GFRA1 GIMAP1 GIMAP6 GKN1 GLRA3 GNAL GNGT1 GPC5 GPR135 GPR17 GPR171 GPR183 GPR22 GPR25 GPR39 GPR85 GPR88 GRB14 GREB1 GREM2 GRIA3 GRIK3 GRIN1 GRIN2D GRK7 GRM1 GRM5 GSC2 GSG1 GUCY2F GYPA GYPE H1-1 H1-5 H2BC11 H2BC17 HAL HAO1 HAS2 HAVCR1 HBZ HCAR3 HCN2 HCRTR1 HFE HHLA2 HIC1 HLA-DQA1 HMGCS2 HNF4G HNRNPD HOXD10 HOXD3 HPGD HPR HSD11B2 HSD3B1 HSD3B2 HTN1 HTN3 HTR2B HTR2C HTR7 HTRA4 IAPP IFI44L IFNA8 IFNB1 IGFBP1 IKZF1 IKZF3 IL10 IL11 IL12B IL13RA2 IL17B IL18R1 IL1R2 IL2 IL23R IL26 IL3 IL31RA IL33R IL36B IL37 IL4 IL5 IL7 IL9 IMPG1 IMPG2 INS INSL6 INSM1 IQCH ITGA2B ITGA4 ITGB8 ITSN1 ITSN2 JAKMIP2 JMJD6 KCNA3 KCNA5 KCND2 KCNE4 KCNH1 KCNH8 KCNJ12 KCNJ16 KCNJ3 KCNJ8 KCNK12 KCNK15 KCNK3 KCNN2 KCNN3 KCNV1 KERA KIAA0408 KIAA0825 KIF1A KIF6 KIR3DL2 KL KLHL32 KLHL34 KLHL41 KLRC3 KLRF1 KNG1 KNL1 KRT12 KRT13 KRT34 KRT73 KRT78 LARGE1 LBP LCMT2 LCOR LDB2 LECT2 LEP LGI1 LGSN LHCGR LILRB5 LIN28A LIN9 LMX1A LPA LPAR4 LRAT LRP1B LRRC19 LRRC2 LRRC31 LRRC7 LRRTM4 LYVE1 M1AP MAB21L1 MAB21L3 MAGEB1 MAGEB18 MAGEB3 MAGEB4 MAGEB6 MAGIX MAPK4 MATN3 MBL2 MCF2 MCM3AP MCM9 MECOM MEGF11 MEOX2 METAP2 MGAT4C MIA2 MLANA MLLT1 MLNR MMP1 MMP10 MMP13 MMP20 MMP21 MMP28 MMP8 MMRN1 MOG MORC1 MPL MPP4 MPPED2 MRGPRX3 MROH9 MRPL20 MRPS18C MS4A12 MS4A2 MS4A4A MS4A5 MSI1 MSMB MSTN MSX2 MUC19 MXD1 MYBPC2 MYF5 MYH1 MYH3 MYH4 MYH8 MYO3A MYO3B MYOT MYOZ2 NAA16 NANOG NCR1 NCR2 NDST4 NEGR1 NETO1 NEUROD1 NIN NKG7 NKX2-2 NKX2-3 NLGN1 NLGN4Y NLRC4 NLRP11 NLRP6 NMBR NOL4 NOVA1 NOX1 NOX3 NPPC NPVF NPY1R NR4A3 NRG1 NRG2 NTRK1 NTS ODAM OGN OMD OPRM1 OR10H2 OR1A2 OR2J2 OTC OTOGL P2RX3 P2RY10 P2RY13 P2RY14 PADI4 PAH PAK2 PAPOLB PARP15 PAX1 PAX3 PAX8 PBOV1 PBRM1 PCDH7 PCDH8 PCDH9 PCDHB8 PCK1 PCSK1 PCSK2 PCYT1B PDE1A PDE5A PDE6H PDPN PELO PEX5L PF4V1 PGLYRP3 PGR PHC3 PIK3CG PKD2L2 PLA1A PLA2G1B PLA2G7 PLAAT1 PLB1 PLEKHH3 PLEKHS1 PLN PMP2 PNLIP PNPLA1 POU1F1 POU2F3 POU3F3 POU4F3 PPARGC1A PPEF2 PPP1R1A PPP1R3A PPP4R4 PRDM13 PRDM9 PRG4 PRKG1 PRLR PRR16 PRSS1 PRTN3 PTGER3 PTGFR PTGS2 PTH PTH2R PTK6 PTPN22 PTPRC PTPRR PTTG2 PYY RAG1 RANBP3L RAP2B RAPGEF4 RARS2 RASA3 RASGEF1B RASGRP1 RASGRP3 RAVER2 RBM26 RBPMS REDIC1 RERGL RFPL1 RFX4 RFX6 RGS1 RGS11 RHAG RIMS1 RIT2 RNF152 RNF32 ROR2 RPE65 RPTN RS1 RTTN RXFP1 RYR2 S100A7 SAGE1 SAMD3 SARDH SCEL SCG3 SCGB1D1 SCGB1D2 SCGB2A1 SCGB2A2 SCIN SCN2A SCN7A SCN9A SCRT1 SDR9C7 SEC16B SELE SEMA3E SEMG1 SERPINA1 SERPINA2 SERPINB2 SERPIND1 SESN3 SFRP4 SFTPD SGCG SGCZ SH3GL2 SI SIGLEC1 SIM2 SIRPG SIRT4 SIX4 SLAMF7 SLAMF8 SLC13A1 SLC14A1 SLC17A2 SLC17A6 SLC17A8 SLC22A1 SLC22A3 SLC23A3 SLC25A21 SLC25A27 SLC25A31 SLC26A1 SLC26A3 SLC27A6 SLC2A4 SLC2A5 SLC30A10 SLC30A4 SLC38A4 SLC39A12 SLC4A10 SLC6A16 SLC6A20 SLC8A1 SLCO5A1 SLFN13 SLFN5 SMC1B SMPDL3B SMPX SMR3B SNAP91 SNTG2 SORBS2 SOX1 SOX14 SOX18 SOX30 SOX5 SPAAR SPACA1 SPAG11B SPATA1 SPATA6L SPIC SPMIP2 SPOCK3 SPRY4 SPTLC3 SRSF12 SSMEM1 SSTR1 SSX1 ST18 ST8SIA3 STAMBPL1 STAP1 STARD6 STATH STEAP4 STK32A STMN1 STMN2 STOX1 STX1B STYK1 SULT2A1 SVEP1 SYCP2 SYN2 SYNPO2L SYT14 SYTL5 TAAR1 TAC1 TAC4 TACR1 TACR3 TAF13 TAF4 TAP2 TAS2R13 TAS2R8 TCF21 TCIM TCP11L2 TDO2 TDRD1 TEDDM1 TENM1 TENT5D TERB1 TEX12 TEX14 TEX55 TF TFAP2B TFEC TH TIE1 TIMM13 TLL2 TLR7 TLR8 TLX2 TM4SF20 TMEM100 TMEM131 TMEM161B TMEM255A TMIE TMOD2 TMPRSS15 TMX3 TNFAIP6 TNFRSF17 TNFSF14 TNIP3 TNMD TNNI2 TNNI3K TNP2 TNS1 TONSL TP73 TPTE TRDN TREH TRHDE TRIM31 TRIM42 TRIML2 TRO TRPC5 TRPC6 TRPM1 TSBP1 TSLIG3B TTYH1 UBASH3A UBE2U UGT2A3 UGT2B17 UGT2B4 ULBP3 UMODL1 USH2A USP2 USP29 UTS2 VGLL1 VGLL3 VIP VIPR2 VN1R2 VNN1 VSNL1 WBP2NL WDR17 WFDC13 WIF1 WNT1 WNT4 WT1 ZBBX ZC3HAV1L ZIC3 ZIM3 ZNF135 ZNF157 ZNF208 ZNF226 ZNF345 ZNF407 ZNF417 ZNF44 ZNF560 ZNF613 ZNF667 ZNF711 ZNF750 ZNF771 ZNF80 ZNF99 ZSCAN4

Column: 1471-2164-13-S7-S14-S9.xlsx-from_69_microarray_data_sets-SE_genes
Genes (518): ACLY ACP1 ACTB ACTG1 ACTR3 ADAR ADD1 ADPGK AHCYL1 AKR1A1 ALDH9A1 AMZ2 ANP32B ANXA11 ANXA2 AP3D1 AP3S1 API5 APLP2 ARCN1 ARF4 ARL6IP5 ARL8B ARPC2 ATP5F1B ATP5F1C ATP5F1E ATP5MC3 ATP5MF ATP5MG ATP5PF ATP5PO ATP6V0E1 ATP6V1F ATRAID B2M BABAM2 BCAP31 BCAS2 BCLAF1 BTBD1 BTF3 BZW1 C11orf58 C19orf53 C5orf15 CALM1 CAP1 CAPRIN1 CAPZA1 CAST CBX1 CCT2 CCT3 CCT4 CCT6A CCT8 CD164 CD63 CD99 CDIPT CDK2AP1 CFL1 CHCHD2 CHMP2A CLTA CLTC CMPK1 CMTM6 CNBP CNIH1 CNOT7 CNPY2 COMMD3 COPB1 COPB2 COPS2 COPS3 COPS4 COPS6 COPZ1 COX4I1 COX5A COX5B COX6A1 COX6B1 COX6C COX7A2 COX7A2L COX7B COX7C COX8A COXFA4 CPNE3 CSDE1 CSE1L CTDSP2 CTNNA1 CYB5R3 DAZAP2 DBI DCTN2 DCTN3 DCTN6 DDX1 DDX24 DDX3X DDX42 DDX47 DDX5 DECR1 DHX15 DIABLO DNAJC8 DPP8 DRG1 DSTN DUSP11 DYNLL1 DYNLRB1 DYNLT1 ECHS1 EEF1A1 EEF1B2 EEF1D EEF1G EEF2 EFCAB14 EIF2AK1 EIF2B1 EIF2B2 EIF2S1 EIF3A EIF3D EIF3F EIF3H EIF3L EIF4A1 EIF4A2 EIF4A3 EIF4G2 EIF4H ELOB ELOC EMC7 ENY2 EPRS1 ERH ERP29 ETFA FAM32A FAU FBXO7 FKBP3 FOXJ3 FTH1 GABARAP GDI2 GLO1 GNAS GNB1 GNG5 GNPAT GOLGA7 GOLPH3 GORASP2 GPX4 GTF2A2 GTF3A GTF3C2 H2AZ1 H2AZ2 HADHB HDAC1 HDGF HEXB HIF1A HIGD1A HINT1 HMGB1 HMGN4 HNRNPA1 HNRNPA2B1 HNRNPC HNRNPU HSBP1 HSP90B1 HSPD1 HUWE1 IARS1 IARS2 IMMT IMPDH2 IPO9 IQGAP1 ITM2B JTB KARS1 KCMF1 KHDRBS1 KLHDC2 KTN1 LAMP1 LAMTOR5 LAPTM4A LASP1 LDHA LDHB LSM3 M6PR MACROH2A1 MAEA MAPRE1 MAT2B MATR3 MDH1 MEMO1 METTL9 MFAP1 MKRN1 MMADHC MORF4L1 MORF4L2 MPC2 MRPL18 MRPL33 MRPL49 MRPS22 MT-CO1 MT-CO2 MT-ND2 MT-ND3 MTCH2 NACA NAP1L1 NARS1 NDUFA1 NDUFA6 NDUFAB1 NDUFB1 NDUFB11 NDUFB2 NDUFB5 NDUFB6 NDUFB8 NDUFC1 NDUFC2 NDUFS1 NDUFS2 NDUFS6 NGRN NOL7 NONO NOP10 NPC2 NPTN NSA2 NUCLEOLIN NUDC OAT OLA1 OS9 OSBPL9 PABPC3 PANK2 PARK7 PCBP2 PCMT1 PCNP PDCD6 PDCD6IP PDHA1 PDIA6 PFDN5 PGAM1 PGK1 PGRMC1 PHB2 PIK3C3 PLRG1 PMPCB POLDIP2 POLR2B POLR2G POMP PPA1 PPA2 PPIA PPP1CC PPP2CB PPP2R2A PPP6C PPT1 PRDX4 PRDX6 PRKAR1A PRPF8 PRPSAP1 PSAP PSMA1 PSMA2 PSMA3 PSMA5 PSMA7 PSMB1 PSMB2 PSMB4 PSMB7 PSMC1 PSMC2 PSMC6 PSMD14 PSMD2 PSMD4 PSMD6 PSMD7 PSMD8 PSMD9 PSMG2 PTMA PTTG1IP PUM1 PWP1 RAB5IF RACK1 RAD23B RAF1 RBBP7 RBM39 RBM4 RBX1 RER1 REXO2 RHEB RMDN3 RNF34 RPF1 RPL10 RPL10A RPL11 RPL12 RPL13A RPL15 RPL17 RPL18 RPL19 RPL22 RPL23 RPL23A RPL24 RPL27 RPL28 RPL3 RPL31 RPL32 RPL34 RPL35 RPL36 RPL36A RPL36AL RPL37A RPL38 RPL4 RPL41 RPL5 RPL6 RPL7 RPL7A RPL8 RPL9 RPLP0 RPLP1 RPLP2 RPS10 RPS11 RPS13 RPS15 RPS15A RPS16 RPS17 RPS19 RPS2 RPS20 RPS21 RPS23 RPS27 RPS27A RPS27L RPS29 RPS3A RPS4X RPS5 RPS6 RPS8 RPS9 RRAGA RSRC2 RTF2 RTRAF RWDD1 SARAF SDCBP SDHB SDHD SEC11A SEC13 SEC31A SEC61B SEC61G SERF2 SERP1 SET SF3B1 SF3B5 SKP1 SLC25A3 SLC25A5 SMIM7 SNRPB2 SNRPC SNRPD2 SNRPD3 SNRPE SNRPG SNW1 SOD1 SON SPCS1 SPG21 SRP14 SRP19 SRP54 SRPRA SRSF4 SRSF9 SS18L2 SSBP1 SSR1 SSR2 SSR4 ST13 STARD7 STAU1 STRAP SUCLG1 SUGT1 SYPL1 TAF10 TAF7 TARDBP TBCA TFG TIAL1 TIMM8B TM9SF2 TM9SF3 TMBIM4 TMBIM6 TMED10 TMED9 TMEM258 TMEM59 TMEM9B TMSB10 TMX2 TOMM20 TOMM70 TPI1 TRA2B TRAPPC8 TRIP12 TRMT112 TSG101 TSN TTC1 TTC19 TUBA1B TXNL1 TXNL4A UBE2A UBE2D2 UBE2D3 UBE2N UBE2Q1 UBE2Z UBE4A UBL5 UFC1 UGP2 UQCR10 UQCR11 UQCRB UQCRH UQCRQ USP14 USP7 USP9X UXT VAMP7 VAPB VPS26A VPS35 WBP11 WDR1 WIPI2 XRCC6 YME1L1 YTHDF2 YWHAB YWHAQ YWHAZ YY1 YY1AP1 ZC3H11A ZC3H15 ZFR ZNF207 ZNF706

Column: 1471-2164-13-S7-S14-S9.xlsx-from_69_microarray_data_sets-FL_genes
Genes (439): AAMDC ABCA13 ABCB11 ABCG5 ABHD11 ABRA ACE2 ACOXL ADAM2 ADAM22 ADAMTS19 ADRB1 AGBL3 AGTR2 AKAP5 ALKAL2 ANGPT1 ANKLE1 ANKRD40CL ANKS1B ANO1 APOF ARHGAP28 ARL11 ARL14 ARMC9 ASB11 ATG9B ATP1B4 ATP6V1C2 AXDND1 B3GALT1 BCL2L11 BEND2 BNIPL BPY2 BRDT C11orf65 C2orf15 CA10 CA3 CACNA1G CALCR CALHM4 CAPN10 CATSPERT CBLB CC2D1A CCAR2 CCDC102B CCDC141 CCDC171 CCDC198 CCDC89 CCL2 CCL20 CCNJ CCR6 CD1D CD200R1 CD22 CDH19 CDH6 CDKAL1 CDKN2B CDY1 CELA2A CENPF CEP135 CFAP161 CHD3 CHL1 CILK1 CLCA4 CLEC5A CNBD1 CNGB1 CNOT6L CORIN CPA1 CPA6 CRCT1 CRISP3 CRYBA1 CSHL1 CTCFL CXCL13 CXCL3 CXCL5 CYP1A1 CYP24A1 CYP2C8 CYP39A1 CYP3A5 CYP4F11 CYP4F3 CYP7A1 DACH1 DAZL DCAKD DDX43 DEFB119 DIAPH3 DIP2B DIRAS2 DKK2 DMP1 DMRT1 DNAJB7 DNASE2B DRD3 DSC1 DSG1 EDDM3A EDNRB EFCAB13 EGF EGR4 ENPEP ENTHD1 EPHA7 EPYC EREG ETNPPL EVI5 EXD1 EXOSC1 F13B FABP1 FAM135A FAM227B FBXO4 FCAR FCGR3A FEZF2 FGA FGF1 FHL5 FMO3 FMR1NB FOXE1 GABRA6 GABRG1 GAD1 GAGE1 GALR1 GAP43 GC GCM2 GCSAML GDF10 GLRA3 GNGT1 GPC5 GPR22 GREB1 GRIN1 GRK7 GSC2 H2BC11 H2BC17 H3C10 HAO1 HCRTR1 HFE HHLA2 HLA-DQA1 HNRNPD HOXD3 HPR HSD11B2 HSD3B1 HTR2C IFI44L IFNA8 IKZF1 IKZF3 IL1R2 IL2 IL23R IL26 IL3 IL37 IL4 IL5 IL7 IL9 IMPG1 ITGA2B JMJD6 KCNA5 KCND2 KCNH1 KCNJ12 KCNJ3 KCNK12 KCNK15 KCNV1 KERA KIAA0825 KIF1A KLHL34 KLHL41 KLRC3 KNL1 KRT12 KRT13 LARGE1 LBP LCOR LGI1 LGSN LHCGR LIN9 LMX1A LPA LRP1B LRRC19 LRRC31 LRRC7 LRRTM4 LYVE1 M1AP MAB21L3 MAGEB1 MAGEB18 MAGEB3 MAGEB6 MBL2 MCM3AP MCM9 MEGF11 METAP2 MGAT4C MLANA MMP20 MMP21 MMP28 MMRN1 MOG MORC1 MPP4 MROH9 MS4A2 MS4A4A MSI1 MSTN MSX2 MYH1 MYH3 MYH4 MYO3A MYO3B MYOT NAA16 NANOG NCR1 NETO1 NKX2-2 NLRP11 NOVA1 NOX1 NOX3 NPVF NPY1R NRG2 NTRK1 NTS OGN OMD OPRM1 OR2J2 PADI4 PAH PARP15 PAX8 PBOV1 PBRM1 PCDH8 PCK1 PCSK1 PDE5A PDE6H PDPN PELO PEX5L PF4V1 PIK3CG PITX2 PKD2L2 PLAAT1 PLB1 PLEKHH3 PLN PNLIP PNPLA1 POU1F1 POU2F3 POU3F3 POU4F3 PPARGC1A PPEF2 PPP1R3A PRDM13 PRDM9 PRG4 PRKG1 PRSS1 PTGER3 PTH PTPN22 PTPRC PTPRR PTTG2 RANBP3L RARS2 RASGEF1B RAVER2 RBPMS REDIC1 RFPL1 RFX4 RFX6 RGS1 RHAG RIMS1 RIT2 ROR2 RPE65 RPTN RS1 RTTN SAGE1 SAMD3 SARDH SCEL SCGB1D1 SCGB2A2 SCIN SCN7A SCN9A SDR9C7 SEC16B SELE SEMA3E SEMG1 SESN3 SGCG SGCZ SI SIM2 SIRT4 SIX4 SLAMF8 SLC13A1 SLC14A1 SLC17A8 SLC22A3 SLC23A3 SLC25A27 SLC25A31 SLC26A3 SLC27A6 SLC30A6 SLC38A4 SLC44A5 SLFN13 SLFN5 SMPDL3B SMR3B SNTG2 SOX30 SPAAR SPAG11B SPIC SPOCK3 SPRY4 SSMEM1 SSX1 ST18 ST8SIA3 STAMBPL1 STEAP4 SULT2A1 SVEP1 SYNPO2L SYT14 SYTL5 TAAR1 TAC1 TAC4 TACR3 TENM1 TEX55 TF TFAP2B TH TIMM13 TLR7 TMEM161B TMEM255A TMIE TMOD2 TMX3 TNFRSF17 TNIP3 TNMD TNS1 TONSL TRDN TRIM31 TRIM49 TRPC5 TRPC6 TRPM1 TSBP1 TSLIG3B UGT2A3 UGT2B17 UGT8 USH2A USP2 UTS2 VIP VNN1 WBP2NL WDR17 WIF1 WT1 ZIM3 ZNF226 ZNF407 ZNF417 ZNF560 ZNF711 ZNF750 ZNF80 ZNF99 ZSCAN4
